Gene lists read by software from the paper's tables and supplementary files (Rummagene). Names were converted to human gene symbols, whatever the organism studied; row order is not kept.

Genes (6): ACTN4 PLAUR SERPINA1 GAS6 TIMP1 SERPINE1
Column: ECAM2022-5433868.nxml--Gene_symbol
Caption: genes interacting with SERPINE1 gene include ACTN4, GAS6, TIMP1, SERPINA1, and PLAUR (Figure 2, **Table 1**)  The 6 significant genes related to the occurrence of aortic dissection. PLAUR, SERPINA1, SERPINE1, and TIMP1 were significantly upregulated in aortic dissection, and ACTN4 and GAS6 were significantly downregulatedACTN4GAS6PLAURSERPINA1SERPINE1TIMP1

Paper: PMC9276487
